Paper: PMC3154146
Gene lists read by software from the paper's tables and supplementary files (Rummagene). Names were converted to human gene symbols, whatever the organism studied; row order is not kept.

Column: 1471-2350-12-92-S1.XLSX-Discovery_Genotyped_SNPs-Gene
Caption: For initial SNP selection, the Tagger algorithm initially identified a total of **1**  Additional file 1Genotyped SNPs in the discovery phase with resulting p-values and odds ratios Excel spreadsheet of all SNPs (N = 112) submitted for genotyping in the discovery phase (138 case and 411 control samples). The indicated p-value resulted from a logistic regression genotypic model controlling for gender. The odds ratios for each SNP are given in reference to the homozygous major allele genotype  Click here for file
Genes (5): LOXL4 LOXL2 LOXL3 LOX LOXL1
